Gene lists read by software from the paper's tables and supplementary files (Rummagene). Names were converted to human gene symbols, whatever the organism studied; row order is not kept.

Genes (61): AHCTF1, BCL10, BRIP1, CCNB2, CEBPZ, CFTR, CMTR1, DDOST, DOP1A, EGFR, EMD, ERBB2, EYA2, FBXW11, FN1, FPR2, HELLS, HNRNPF, INTU, ITPR3, JTB, KCNB1, KCNB2, LRRK1, LSG1, MCM7, MIGA2, NACAD, NANP, OSBP2, PARD3, PEX19, PHGDH, PKP1, PSMD2, RAB1A, RAI14, RMDN3, RPN2, RTN3, RTN4, SCN3B, SCRN1, SIN3A, SNX2, SNX25, SPEG, SYK, SYNE2, SYNRG, TAF1, TCTN2, TPTE2, TRPM7, VCAM1, VDAC1, VDAC2, VDAC3, YIPF5, ZDBF2, ZMYM1
Column: EMBJ-39-e104369-s004.xlsx-Sheet1-Table_EV2_Protein_partners_of_VAPs_and_MOSDP2_possessing_a_Phospho-FFAT_score_below_3

Genes (1841): AADAT, AAR2, ABCA4, ABCC12, ABCD2, ABHD1, ABHD4, ABI2, ABI3BP, ABL2, ABTB2, ACACA, ACACB, ACE, ACOX2, ACSL4, ACSL6, ACSM1, ACSM4, ACSS2, ADA, ADA2, ADAM7, ADAR, ADARB1, ADAT1, ADCY3, ADCY7, ADGRV1, ADNP2, AEBP1, AFAP1, AFF3, AGAP1, AGAP3, AGAP5, AGFG1, AGO1, AGO2, AGO3, AGO4, AGPS, AGRN, AGXT2, AHCTF1, AHDC1, AHR, AJAP1, AKAP1, AKAP6, AKAP8, AKAP9, AKT1, ALCAM, ALDOA, ALDOC, ALG11, ALG13, ALK, ALMS1, ALPK1, ALS2, ALX1, ALX4, AMD1, AMOT, AMPD1, AMZ1, ANK2, ANK3, ANKAR, ANKS3, ANKS6, ANLN, ANO3, ANO5, ANO6, ANO8, ANXA5, ANXA8, AOC3, AP1AR, AP2A1, AP4B1, AP5Z1, APBB1, APC, APC2, APEX1, APLNR, APOA1, APOA4, APOB, APOL3, AQP1, ARAP1, ARAP2, ARAP3, ARFGEF1, ARGFX, ARHGAP45, ARID2, ARIH2, ARMC2, ARMC3, ARMC5, ARNT, ARSD, ARSK, ASAP1, ASB15, ASB2, ASCC3, ASH1L, ASIC3, ASIC4, ASIC5, ASIP, ASMT, ASTN1, ASZ1, ATAD2, ATF7IP, ATG13, ATG2B, ATG4C, ATL1, ATMIN, ATP6V0A1, ATP7B, ATR, ATRN, ATRX, ATXN2, ATXN3, AVL9, AVPR2, BACE1, BACH1, BACH2, BAG4, BAZ1A, BAZ1B, BAZ2A, BBS10, BBS12, BBS7, BCAR1, BCAR3, BCAS2, BCL10, BCR, BDH1, BDP1, BEND4, BEND6, BEST1, BHMT, BICRA, BIRC3, BIRC6, BLK, BLM, BMAL1, BMI1, BMP2, BMP2K, BMPER, BNC1, BRAP, BRCA1, BRCA2, BRD4, BRD9, BRIP1, BRS3, BRWD3, BSN, BST1, BTAF1, BTBD7, BTD, BTG3, C10orf71, C1D, C1QBP, C1orf116, C2CD3, C2CD5, C3AR1, C3orf52, CABP1, CABS1, CALCA, CALCB, CALD1, CAP1, CAP2, CAPS2, CASC3, CASP2, CASP9, CASR, CBL, CCAR1, CCDC3, CCDC7, CCDC8, CCNA2, CCNB2, CCNF, CCNG2, CCNK, CCNO, CCNT1, CCNY, CCP110, CCR1, CCR6, CCT6A, CD101, CD22, CD302, CD44, CD47, CD6, CD72, CD82, CD8B2, CD93, CDC40, CDC42BPB, CDC42EP1, CDHR2, CDHR5, CDK13, CDK14, CDK15, CDK18, CDK4, CDK6, CDKN3, CDSN, CDX4, CEBPZ, CENPF, CENPI, CENPP, CENPV, CEP44, CEP63, CEP68, CEP72, CEP85, CFDP1, CFTR, CGNL1, CHCHD4, CHD3, CHD5, CHFR, CHIC1, CHIC2, CHMP3, CHMP5, CIB3, CIC, CIPC, CIRBP, CIZ1, CLCA1, CLCA4, CLCN1, CLCN3, CLCNKB, CLDN1, CLIC1, CLINT1, CLK1, CLK2, CLK3, CLK4, CLPB, CLPX, CLRN3, CLSPN, CMKLR2, CMTR1, CMYA5, CNGB1, CNIH3, CNOT4, CNR1, CNTN4, CNTN6, COL4A5, COLQ, COP1, COPA, COPB1, COPB2, COQ3, CORO7, CPAP, CPEB1, CPEB3, CPEB4, CPNE3, CPSF6, CPT1C, CPT2, CR1, CR2, CREG2, CRX, CRY1, CRY2, CSE1L, CSPP1, CSTF1, CTSV, CUBN, CUL4B, CUL7, CUL9, CUX2, CYTIP, DAB2, DACT1, DACT3, DAPK1, DAPK2, DAPK3, DAW1, DBF4, DCAF6, DCAF8, DCC, DCLK1, DCP2, DCTN1, DDHD1, DDIAS, DDOST, DDX27, DDX3X, DDX54, DENND2B, DGCR8, DGKE, DGKH, DHRS1, DHRS4, DHX15, DHX29, DHX33, DHX37, DIP2A, DIP2B, DIP2C, DISP1, DISP2, DISP3, DLEC1, DLG4, DLL1, DLX1, DLX5, DMBT1, DMC1, DMD, DMRT2, DMXL1, DMXL2, DNAH9, DNAI4, DNAI7, DNHD1, DNM2, DOCK2, DOCK3, DOCK4, DOCK5, DOCK6, DOCK9, DOK2, DOK3, DOK7, DOP1A, DPH2, DPP3, DPP6, DPP7, DPP8, DPYD, DRAM2, DRC11, DRG2, DRP2, DSC2, DSE, DSEL, DSG1, DSG2, DSG4, DTHD1, DTX3L, DVL1, DYNC2I1, E2F1, E2F7, E4F1, ECE1, ECE2, ECI2, ECT2L, EDA, EDRF1, EED, EFHC1, EGFL8, EGFR, EGR1, EGR2, EHD1, EHD3, EHD4, EHF, EHMT2, EIF3C, EIF3G, EIF3L, ELF3, ELK3, ELOF1, EMD, EMSY, ENAM, ENPP2, ENPP4, EP300, EP400, EPAS1, EPC1, EPC2, EPG5, EPHA2, EPHA3, EPHA6, EPHA7, EPHA8, EPHB1, EPHB6, EPN3, EPOR, EPS15, EQTN, ERAL1, ERBB2, ERC2, ERCC3, ERCC6, ERI2, ERO1A, ERO1B, ESCO2, ESF1, ESPN, ETAA1, ETS2, EVI2B, EVI5, EVPL, EWSR1, EXO1, EXOC3, EXPH5, EXT1, EXT2, EXTL1, EXTL3, EYA2, EYA4, EYS, F13A1, FANCF, FANCI, FANCM, FAT1, FAT2, FAT3, FAT4, FAXC, FBH1, FBLN5, FBXO3, FBXO41, FBXO43, FBXO7, FBXO9, FBXW10B, FBXW11, FCAR, FCHO1, FCHO2, FCN1, FCSK, FEM1A, FETUB, FGD1, FGD5, FGD6, FGF10, FGF19, FGF7, FGFR1, FGFR4, FGR, FHAD1, FHL3, FHOD1, FHOD3, FIGN, FJX1, FLNC, FLT3, FMN1, FMN2, FMNL2, FN1, FNDC1, FNDC7, FNIP2, FOS, FOSB, FOSL1, FOXA3, FOXC1, FOXG1, FOXI2, FOXI3, FOXN1, FOXN2, FOXN3, FOXO1, FPGT, FPR2, FPR3, FRMD8, FRY, FRYL, FSCN2, FSD1L, FSD2, FSIP2, FURIN, FUS, FUT4, FUT7, FUT9, FYN, G6PC1, GAB3, GAB4, GAK, GALC, GATA1, GBF1, GCDH, GCN1, GDAP2, GDPD5, GFOD2, GFPT1, GFRA1, GGT1, GGT6, GGT7, GHR, GHRHR, GIT1, GIT2, GLE1, GLI3, GLRB, GMCL1, GMCL2, GMEB2, GMNC, GNB5, GNLY, GNPAT, GNPTAB, GON4L, GPA33, GPR15, GPR19, GPR33, GPR34, GPR35, GPR75, GPR82, GPRASP2, GPSM2, GRB10, GRHPR, GRIA2, GRIA4, GRIK1, GRIK2, GRIK4, GRIP1, GRK5, GRM4, GRM6, GRM7, GRM8, GRSF1, GRWD1, GSAP, GSTO1, GTPBP4, GUCY2D, GZF1, HADHB, HAO2, HAT1, HAUS3, HAUS6, HAUS8, HBP1, HCK, HCN1, HDHD2, HECW2, HEG1, HELLS, HELZ, HEPH, HERC1, HERC2, HERC3, HESX1, HEY1, HFM1, HGS, HIC1, HIF1A, HIF3A, HIPK1, HLA-DMA, HLTF, HLX, HNF1A, HNRNPF, HNRNPK, HPS1, HRH3, HRH4, HSCB, HSDL1, HSFX3, HSFX4, HSPA9, HSPB7, HTR5A, HTT, HUWE1, HYDIN, HYKK, ICAM2, ICAM3, ICE1, ICE2, IFIT3, IFIT5, IFT80, IGF1, IGF1R, IGF2R, IGSF6, IKBKE, IKZF2, IL1A, IL1B, IL21R, IL36G, IL3RA, IL4R, IMP3, IMPG1, IMPG2, ING4, INHBE, INO80, INPP5D, INSR, INSRR, INTS7, INTS9, INTU, INVS, IPO13, IPO8, IQUB, IRAG1, IRF6, IRS2, IRS4, IRX6, ISM1, ITGAL, ITGAM, ITIH5, ITIH6, ITLN2, ITPKA, ITPKB, ITPKC, ITPR1, ITPR2, ITPR3, IWS1, JAK1, JAZF1, JKAMP, JTB, JUNB, KALRN, KANK1, KANK2, KANK3, KANK4, KAT2B, KAT6A, KAT6B, KCNA3, KCNB1, KCNB2, KCND3, KCNG1, KCNG3, KCNH1, KCNH6, KCNH7, KCNJ5, KCNJ6, KCNK3, KCNK5, KCNK9, KCNN3, KCNQ4, KCNQ5, KCP, KCTD3, KCTD6, KDF1, KDM1B, KDM3B, KDM5A, KDM8, KIF11, KIF1B, KIF4A, KIF4B, KIT, KLF6, KLF7, KLHL9, KLRG1, KMT2A, KMT2C, KMT2D, KMT5B, KNL1, KNTC1, KRABD3, KRIT1, KRT37, KRT8, L1CAM, LAMA1, LAMA2, LAMA3, LAMA5, LAMP2, LAMP3, LATS2, LCA5, LCK, LCORL, LCP2, LEF1, LEPR, LFNG, LGALS14, LGR4, LIFR, LMTK2, LMX1A, LOC102724197, LPP, LPXN, LRCH3, LRFN1, LRIF1, LRIG3, LRP1, LRP12, LRP1B, LRP2, LRP5, LRP6, LRRC4, LRRK1, LRRK2, LRWD1, LSG1, LTB, LTBP1, LTN1, LY75, LY96, LYN, LYST, LZTS2, LZTS3, MACC1, MACF1, MADD, MAEA, MAF1, MAGI1, MAK, MAP10, MAP1B, MAP4, MAPK8IP1, MAPK8IP2, MARF1, MARK4, MASP2, MAST2, MAST4, MASTL, MATN2, MAX, MBTD1, MC2R, MCF2, MCM3AP, MCM4, MCM7, MCTP1, MCTP2, MDC1, MECR, MED1, MED13, MED14, MED17, MED20, MED22, MED23, MED26, MEF2C, MEGF8, MEIOC, MEPCE, MET, MEX3A, MEX3D, MFAP3, MFSD6, MGA, MGAT1, MICU1, MICU3, MIDN, MIGA1, MIGA2, MINK1, MIPEP, MKKS, MKLN1, MLLT6, MMP10, MMP12, MMP2, MMP21, MMP3, MMP9, MOB2, MOCS1, MOK, MORC3, MPDZ, MPHOSPH9, MPZL3, MRC1, MRE11, MRGPRX1, MRGPRX4, MROH7, MS4A5, MS4A7, MSH2, MSH6, MSI2, MSL1, MSX1, MT-CO1, MTCL1, MTCL2, MTF1, MTMR3, MTMR4, MTMR6, MTMR8, MTMR9, MTOR, MTRR, MTSS1, MTUS1, MUC1, MUC12, MUC13, MUC16, MUC17, MUC19, MUC2, MUC21, MUC22, MUC3A, MUC3B, MUC4, MUC5B, MUC6, MUC7, MUCL3, MXRA5, MYH6, MYH8, MYH9, MYLK, MYMK, MYO1G, MYO3B, MYO7A, MYO7B, MYOC, MYOD1, MYOF, MYOM1, MYOM3, MYSM1, MYT1, N4BP1, NAA16, NACAD, NAIP, NALCN, NANP, NAT8, NAV1, NAV2, NAV3, NBPF3, NCAN, NCBP2, NCBP3, NCDN, NCKAP1L, NCLN, NCMAP, NCOA1, NCOA6, NDC1, NDC80, NDST2, NDST3, NDST4, NEBL, NEDD4, NEDD9, NEFL, NEFM, NEK8, NEMP2, NEO1, NFAT5, NFIA, NFIC, NFIL3, NFIX, NFKBIE, NFKBIZ, NFX1, NFXL1, NHS, NHSL2, NID1, NIN, NINL, NIT1, NKAP, NLRC5, NLRP1, NMT1, NMU, NMUR2, NOA1, NOD1, NOL4L, NOL7, NOL8, NOM1, NOMO1, NOMO2, NOMO3, NOP2, NOS1, NOS1AP, NOX1, NPAS4, NPAT, NPHP3, NPR2, NPRL2, NPRL3, NPSR1, NPY5R, NR1D2, NR2E1, NR2E3, NR3C2, NR4A1, NR4A2, NRG1, NRG2, NRG3, NRIP1, NRN1, NRSN1, NSD1, NSD2, NSG2, NSL1, NSMF, NTNG1, NTRK2, NUAK1, NUAK2, NUMA1, NUMB, NUP35, NUP42, NUP43, NUP58, NUP62, NUP88, NUP98, NWD1, NWD2, NXT1, NYAP2, OAS1, OAS2, OAS3, OBSCN, OCA2, OCLN, ODAM, OFD1, OIT3, OLFM1, OLFM2, OLIG2, OOSP2, OPA1, OPHN1, OR1A1, OR1C1, OR1D4, OR1D5, OR1E1, OR1E2, OR1G1, OR1L1, OR1Q1, OR1S1, OR1S2, OR2B8, OR2D3, OR2G2, OR2H1, OR2H2, OR2L2, OR2L3, OR2L5, OR2L8, OR2T1, OR2T3, OR2W3, OR4B1, OR4C5, OR4E1, OR4K5, OR4N5, OR4Q3, OR5A2, OR5B2, OR5B3, OR5H6, OR5I1, OR5J2, OR5K1, OR5K2, OR5K4, OR5L1, OR5L2, OR5M1, OR5M8, OR5M9, OR5P2, OR5P3, OR5T3, OR6B2, OR6B3, OR6K2, OR6M1, OR6X1, OR7A5, OR7C1, OR7C2, OR8D1, OR8D2, OR8G5, OR8J1, OR8J3, OR8S1, OR9A4, OR9G1, OR9G9, OR9I1, OR9Q1, OR9Q2, ORC4, OS9, OSBP2, OSMR, OTC, OTOF, OTOG, OTOGL, OTOL1, OTOP2, OTUD5, OVCH2, OXGR1, OXR1, P2RX3, P2RY14, P4HA1, PACS2, PADI2, PADI3, PAFAH1B1, PAIP1, PAK5, PALLD, PALM2AKAP2, PAOX, PARD3, PARN, PARP12, PARP4, PARP8, PASK, PATL1, PAX8, PAX9, PBRM1, PCDH1, PCDH7, PCDH9, PCF11, PCGF2, PCLO, PCM1, PCNT, PCSK1, PCSK4, PCSK5, PDCD11, PDE6A, PDGFD, PDIA2, PDK4, PDS5A, PDS5B, PDYN, PDZD2, PDZD4, PDZD9, PEAK1, PECR, PEG3, PELP1, PEX19, PGAM4, PGAP2, PGBD2, PGM1, PGM5, PHC3, PHEX, PHF14, PHF19, PHF2, PHF6, PHGDH, PHTF1, PI4KA, PIGG, PIGH, PIGQ, PIGU, PIGY, PKP1, PKP2, PLA1A, PLAAT1, PLAG1, PLCB2, PLCE1, PLCL1, PLCL2, PLD2, PLEC, PLK4, PLOD1, PLPP1, PLPP2, PLPP3, PLTP, PMPCB, PNISR, POC1A, POC1B, PODXL, POF1B, POLH, POLI, POLR2D, POLR2L, POLR3A, POLR3E, POP1, PPIP5K1, PPM1E, PPP1R12A, PPP1R13L, PPP4R2, PPP4R4, PPP6R1, PPP6R3, PRAG1, PRCC, PRDM2, PRDM5, PRG4, PRKDC, PROB1, PROS1, PROX1, PRR30, PRRC1, PRRT4, PSD3, PSMD2, PSME4, PSMG1, PSTK, PTBP2, PTCD1, PTCD3, PTPRA, PTPRB, PTPRC, PTPRF, PTPRG, PTPRM, PTPRO, PTPRQ, PTPRT, PUM1, PUM2, PUSL1, PXDN, PXDNL, PXK, PYGB, QSER1, RAB1A, RAB28, RAB3C, RAB44, RABL6, RAD50, RAD51, RADX, RAF1, RAG2, RAI1, RAI14, RAI2, RAPH1, RASA3, RASEF, RB1, RBBP6, RBBP8, RBFA, RBL1, RBM12, RBM15, RBM20, RBM23, RBM44, RBM6, RBMX, RBP2, RBPJ, RBPJL, RD3L, RECK, RECQL5, REEP1, REEP2, REG1B, RELB, RELN, REM1, REPS1, REV3L, REXO4, RFX6, RFX7, RFX8, RGMA, RGPD1, RGPD2, RGPD3, RGPD4, RGPD5, RGPD8, RGS12, RGS22, RHCG, RHNO1, RIC8B, RIMS1, RIMS2, RIN3, RINT1, RIOX2, RIPK1, RMDN3, RMI1, RMND1, RNF10, RNF31, RNF34, RNF43, RNPC3, ROCK1, RORC, RP1, RP1L1, RPAP2, RPAP3, RPF2, RPGR, RPGRIP1L, RPN2, RPRD2, RPTOR, RRP12, RSBN1, RSRC1, RTF1, RTL1, RTN3, RTN4, RTP5, RWDD3, RXFP2, RYK, RYR1, RYR2, RYR3, S100Z, SACS, SAFB, SAFB2, SAMD7, SAMD9, SARAF, SASH1, SASH3, SAV1, SBF1, SBNO1, SBNO2, SCAP, SCARF2, SCFD1, SCGN, SCN1A, SCN2B, SCN3A, SCN3B, SCN7A, SCN8A, SCPEP1, SCRN1, SCYL1, SDC1, SDC2, SDHA, SDK1, SELENON, SELENOV, SELL, SERPINA1, SESN2, SESN3, SET, SETD2, SETD3, SETX, SF3B1, SF3B3, SFXN1, SFXN2, SGCZ, SGIP1, SGK3, SGO2, SGSM1, SGSM2, SGTB, SHC1, SHC2, SHC3, SHC4, SHD, SHE, SIDT1, SIDT2, SIM1, SIN3A, SIN3B, SKI, SKIC2, SKOR1, SLC18A2, SLC1A4, SLC24A1, SLC24A4, SLC37A4, SLC46A2, SLC49A4, SLC66A3, SLTM, SLX4, SMC3, SMCO3, SMCR8, SMG1, SMG7, SMNDC1, SMOC1, SMOC2, SMU1, SNAI1, SNAP91, SNTG1, SNTG2, SNX18, SNX19, SNX2, SNX21, SNX25, SNX4, SNX7, SOCS3, SON, SOS1, SOX18, SP1, SP140, SPEF2, SPEG, SPEM3, SPEN, SPNS2, SPOPL, SPTA1, SPTBN1, SRBD1, SRC, SREK1, SRMS, SRPK2, SRPRA, SRRM2, SRRM4, SRRM5, SRRT, SRY, SSH1, SSH2, SSRP1, SSX2IP, ST14, ST18, ST3GAL3, ST7, ST7L, STAB1, STAC2, STAG3, STAM, STAM2, STAU2, STIL, STK10, STK31, STON1, STOX1, STOX2, STRAP, STRN4, STT3A, STUM, STX11, SUCO, SUGP1, SUGP2, SULF2, SUOX, SUPT20H, SUPV3L1, SUSD1, SUSD2, SV2C, SVEP1, SVIL, SYBU, SYCE2, SYCP2, SYDE1, SYDE2, SYK, SYN1, SYN2, SYN3, SYNE1, SYNE2, SYNJ2, SYNRG, SYPL2, SYT12, SYTL2, TAAR2, TAAR6, TAAR8, TAAR9, TAB1, TACC2, TACR1, TACR2, TACR3, TAF1, TAF1L, TAF2, TAF3, TAF5L, TAF7L, TAPT1, TASOR, TASP1, TBL1X, TBL1Y, TBR1, TBX5, TCAIM, TCF12, TCF21, TCTN1, TCTN2, TDRD5, TDRD6, TDRD7, TDRKH, TEAD3, TECTA, TEN1, TENM2, TENM3, TENM4, TEP1, TET1, TET2, TEX11, TEX14, TEX15, TF, TGM1, TGM3, TGM4, TGM5, TGM6, TGS1, THAP5, THY1, TICRR, TIGD1, TIGD4, TIGD6, TIMD4, TJP2, TKFC, TLE2, TLE7, TLK1, TLK2, TLN1, TLN2, TLR2, TLR4, TMC5, TMC6, TMCO2, TMCO6, TMEM259, TMF1, TMTC4, TMUB2, TMX3, TNIK, TNIP2, TNK1, TNMD, TNS2, TNS3, TNXB, TP53RK, TPCN1, TPD52, TPD52L1, TPP1, TPR, TPTE2, TRAF2, TRAK1, TRAK2, TRARG1, TRDN, TRIM2, TRIM4, TRIM7, TRIO, TRIP6, TRMT1L, TRMT44, TRPC5, TRPM1, TRPM3, TRPM7, TRPV1, TRPV4, TRRAP, TSSC4, TSTD3P, TTBK2, TTC13, TTC16, TTC17, TTC28, TTC29, TTC3, TTC32, TTC7A, TTC7B, TTF1, TTK, TTLL5, TTLL7, TTPA, TUBGCP5, TUBGCP6, TULP4, TUSC3, TWNK, TXLNB, TYRP1, TYW1, TYW1B, UBA1, UBA6, UBAP2, UBE2O, UBE3B, UBE3C, UBN2, UBOX5, UBR1, UBR2, UBR4, UBR5, UBXN7, UCP1, UFL1, ULK1, UNC5B, UNC79, UNK, UPF2, UPK1A, UQCC1, URB2, URGCP, USB1, USH2A, UTP6, VAC14, VAT1L, VCAM1, VCAN, VDAC1, VDAC2, VDAC3, VEPH1, VN1R1, VNN1, VNN2, VPS4A, VPS4B, VPS51, VPS52, VPS72, VSIG2, VSIG4, VSTM1, VWA3A, VWA8, VWDE, WAC, WAPL, WASF2, WBP4, WDFY4, WDR11, WDR17, WDR24, WDR25, WDR3, WDR33, WDR37, WDR59, WDR62, WDR64, WDR7, WDR70, WDR76, WDR77, WDR81, WDR82, WDTC1, WEE1, WIPI2, WLS, WNK1, WNK2, WNK3, WNK4, WNT8A, WSCD2, WWC2, WWC3, WWTR1, XIRP1, XIRP2, XK, XKR5, XPO6, XPO7, XRCC1, XRN1, YIPF4, YIPF5, YLPM1, ZAP70, ZBED1, ZBED4, ZBED5, ZBTB1, ZBTB3, ZBTB5, ZC3H6, ZDBF2, ZEB2, ZER1, ZFHX2, ZFHX3, ZFP62, ZFR, ZFX, ZFY, ZFYVE28, ZG16B, ZGRF1, ZHX1, ZMPSTE24, ZMYM1, ZMYM3, ZNF19, ZNF23, ZNF45, ZNF473, ZNF79, ZNF8, ZNRF3, ZNRF4, ZP4, ZW10, ZXDA, ZXDB
Column: EMBJ-39-e104369-s003.xlsx-Sheet1-Table_EV1_List_of_proteins_possessing_a_Phospho-FFAT_score_below_3

Paper: PMC7705450
